Paper: PMC9309693
Source: Rummagene, which extracts columns of genes from supplementary tables. Genes are given as human symbols even where the study used another organism, and not in the table's order.

Column: DataSheet_2.csv--Green_module_MM_0_8_GS_0_2
Caption: The concrete GO and KEGG terms of DEGs in each dataset were shown in **Supplementary Material Table 2**  Click here for additional data file
Genes (72): ABI1 ANO6 ARAP2 ARHGAP21 ASAP2 ATP11C BACH1 BEND7 BMP2 CASP7 CCL2 CD58 CD9 CEMIP2 CILK1 CLMN CNN3 CXCL16 DOCK5 EHD4 EPS8 ERRFI1 FAM107B FEM1C FMNL2 GALNT3 GRHL2 HNF4G IGSF3 IL1RAP INSIG2 ITGA6 ITGB1 ITPRID2 JADE3 L3MBTL4 LIMA1 LNX2 MAP3K1 MGST1 MOB3B MORC4 NCEH1 NOTCH2 OCLN PARD6B PDE7A PTP4A2 PTPRK RALB RAP2B RASSF3 RB1CC1 RESF1 RSU1 RYK SAV1 SERINC5 SFT2D1 SLC16A7 SLC41A2 SNAP23 TANC1 TGIF1 THSD4 TMEM123 TPBG TSPAN14 USP53 VANGL1 YES1 ZNF217

Column: DataSheet_2.csv--Turquoise_module_MM_0_8_GS_0_2
Caption: The concrete GO and KEGG terms of DEGs in each dataset were shown in **Supplementary Material Table 2**  Click here for additional data file
Genes (382): AACS ABCG1 ABHD10 ACVR1C ADCY1 ADSS1 AKT3 AMER3 AMPH AMZ2 ANKH ANKRD34C AP3B2 APLP1 ARL3 ARMCX2 ASB9 ATP2A3 ATP6AP1 ATRNL1 B3GALT2 B3GNT9 B4GAT1 BEX1 BEX2 BEX3 BICDL1 BMP5 BSN C14orf132 C21orf58 C22orf42 CABP7 CACNA1A CACNA1B CACNA1D CACNA2D2 CADM1 CADPS CAMK2B CAMKK1 CAND2 CASR CASTOR2 CBX7 CD200 CD99L2 CDK5R2 CDON CELF4 CELF6 CELSR3 CEP15 CERK CES4A CHGB CHN1 CHST9 CLGN CLIP3 CNRIP1 CNTN1 COQ10A CPE CPLX1 CPLX2 CPM CRMP1 CTNNA2 CYP2U1 CYYR1 DACH2 DCX DDC DDX24 DDX25 DISP2 DLG4 DMXL2 DNAJC6 DNM1 DOCK10 DOCK3 DPP6 DSCAML1 DUSP26 DUSP28 DYNC1I1 DZIP3 EFNA5 EFNB3 EFR3B ELAVL4 ELMO1 ELOVL4 EMB EML6 ENO2 ENPP2 ESR1 FAM117A FAM131C FAM133A FAM13C FAM167A FAM171B FAM222A FAXC FBLL1 FBXL16 FFAR1 FMN2 G6PC2 GAD2 GCK GDAP1L1 GGA2 GNAO1 GNAZ GPD1 GPM6A GPR158 GPR19 GPRASP1 GPRIN1 GRAMD1B GRIA2 GRM1 HAPLN4 HERC2 HLF HMGCLL1 HOPX HPCA HSD17B14 IGIP ILDR2 INA INPP5F INSM1 IQSEC1 ISL1 ITGA4 JAKMIP1 JAKMIP2 JAZF1 KCNB2 KCNG3 KCNH2 KCNMA1 KCNMB2 KLHDC8A KRT222 L1CAM LHFPL4 LINGO2 LMO2 LOC728392 LRP11 LRRN3 LSAMP LYRM7 LYSMD2 MAGEE1 MAGEH1 MAGEL2 MAN1C1 MAP1A MAP1B MAP1LC3A MAP6 MAP7D2 MAPK10 MARCHF4 MATCAP1 MCF2L MEIS2 MIB2 MICU3 MLLT11 MLXIPL MPP2 MTUS2 MYH10 MYT1 MYT1L NALCN NANOS1 NAP1L2 NAP1L3 NAP1L5 NAPB NAT14 NBDY NBEA NCALD NEBL NEUROD1 NFASC NIM1K NKIRAS1 NKX2-2 NLGN1 NMNAT2 NOL4 NOVA1 NPDC1 NPTX2 NR0B1 NRCAM NRSN2 NSG1 OGDHL OLFM1 OSBPL6 OXCT1 P3H3 PAM PARVB PAX6 PBX3 PCDH17 PCNT PCP4 PCSK1 PCSK1N PDZD2 PDZD4 PDZRN3 PEG3 PELI3 PFKM PGAP1 PHAF1 PHETA1 PIPOX PKIA PLAG1 PLCB4 PLCL2 PLCXD3 PNMA1 PNMA8A PPL PPM1K PPM1L PPP1R1A PPP1R3E PPP1R3F PRAF2 PRKACB PRRT3 PSD PSIP1 PTPRN PTPRN2 QPCT RAB39B RAB3A RAB9B RADX RALGPS1 RALYL RASGRF1 RCAN2 RCBTB2 REC8 REEP2 REST RFX6 RGL1 RGS22 RGS7 RGS9 RHBDD2 RIMBP2 RIMS2 RIPPLY2 RNFT2 ROBO1 ROBO2 RORB RTL5 RTN1 RTN4RL1 RUNDC3A RUNX1T1 RXRG SALL2 SAMD3 SCG2 SCG3 SCGN SCIN SCN3B SEC11C SERP2 SESN1 SESN3 SEZ6 SEZ6L SEZ6L2 SH3GL2 SIM1 SLC12A5 SLC16A9 SLC17A6 SLC22A17 SLC25A12 SLC30A8 SLC6A17 SLC7A8 SLC8A2 SMAD9 SMPD1 SNAP91 SNCA SOBP SORL1 SOWAHA SPRING1 ST18 ST8SIA3 STMN2 STMN3 STX1A STXBP1 STXBP5L SULT4A1 SUSD4 SV2A SVOP SYNGR4 SYNJ1 SYT11 SYT17 SYT4 SYT7 TBC1D22B TCEAL2 TCEAL3 TENM4 TERF2IP TMEM132B TMEM132D TMEM151A TMEM196 TMEM200A TMEM61 TMEM63C TMOD1 TMOD2 TNR TP53BP1 TRIM9 TRPM3 TRPM6 TSPAN7 TSPYL4 TSPYL5 TUNAR TUSC3 UBE2QL1 UNC79 UNC80 USP11 USP51 VAT1L WDR17 WDR7 WFS1 WSCD2 ZC3H12B ZCCHC18 ZFYVE28 ZNF10 ZNF34 ZNF441 ZNF540 ZNF569 ZNF793 ZSWIM5
